Gene lists read by software from the paper's tables and supplementary files (Rummagene). Names were converted to human gene symbols, whatever the organism studied; row order is not kept.

Genes (9): JAK2, AKT1, SMAD4, IL6R, BCR, SREBF1, STAT3, FN1, FAS
Column: antioxidants-14-00943.nxml-Table_2-Target

Genes (8): CYP2E1, SREBF1, GPX1, FN1, FASN, SOD1, GSTM1, CAT
Column: antioxidants-14-00943.nxml-Table_3-Gene

Paper: PMC12383080
